Paper: PMC2797816
Source: Rummagene, which extracts columns of genes from supplementary tables. Genes are given as human symbols even where the study used another organism, and not in the table's order.

Column: 1471-2407-9-418.nxml--Gene
Caption: dT primers and SuperScript RT (Invitrogen). The PCR primers used were showed in Table **1**  Forward and reverse primers for the genes analyzedHIF-1αCOX-2MMP7MMP9VEGFPDGFRAMYCHPRTTBP
Genes (8): HPRT1, MMP7, MMP9, MYC, PDGFRA, PTGS2, TBP, VEGFA
